Paper: PMC13619084
Gene lists read by software from the paper's tables and supplementary files (Rummagene). Names were converted to human gene symbols, whatever the organism studied; row order is not kept.

Column: BCP-92-3397-s001.docx-0-Gene; BCP-92-3397-s001.docx-1-Gene; BCP-92-3397-s001.docx-2-Gene
Genes (6): ABCC5, CDA, DCK, RRM1, RRM2, SLC29A1
